Paper: PMC10911933
Source: Rummagene, which extracts columns of genes from supplementary tables. Genes are given as human symbols even where the study used another organism, and not in the table's order.

Column: bmr.0007.f1.docx-1-Gene
Genes (6): BAK1, BAX, FGF2, GAPDH, HGF, VEGFA
